Paper: PMC6965516
Source: Rummagene, which extracts columns of genes from supplementary tables. Genes are given as human symbols even where the study used another organism, and not in the table's order.

Column: main.nxml--miRNAs
Caption: 116 apoptotically active genes with 3 miRNAs having role as active seed nodes (Supplementary **Table 2**)  List of miRNA genes interacting with mRNA genes classified functionally as tumor-suppressive genes (TSGs) and oncogenes (OGs)has-miR-3613–3pNOTCH2EGR1MDM2PIM3TP53INP1has-miR-335–3pPHLDA3RAF1HTATIP2SMAD3CDKN1Bhas-miR-548nSMADSPAWRSIAH1BCL2L11AKT1TSC22D1
Genes (15): AKT1 BCL2L11 CDKN1B EGR1 HTATIP2 MDM2 NOTCH2 PAWR PHLDA3 PIM3 RAF1 SIAH1 SMAD3 TP53INP1 TSC22D1

Column: mmc3.xlsx-Sheet1-Unnamed_1
Caption: Multimedia component 3
Genes (18): AKT1 BCL2L11 CDKN1B EGR1 GSDME HTATIP2 MDM2 NF1 NOTCH2 PAWR PHLDA3 PIM3 RAF1 SIAH1 SMAD3 SOX4 TP53INP1 TSC22D1
